Paper: PMC13682446
Source: Rummagene, which extracts columns of genes from supplementary tables. Genes are given as human symbols even where the study used another organism, and not in the table's order.

Column: jcb_202505056_tables1.xlsx-refesp1-2Matalpha_Supalpha7-alt_codon
Genes (5): ATM GLS GLYAT TAT TSHZ1

Column: jcb_202505056_tables1.xlsx-refesp1-2Matalpha_Supalpha30-ref_codon
Genes (6): AGA AGT FBN2 GAA GLS SERPINA1

Column: jcb_202505056_tables1.xlsx-refesp1-2Matalpha_Supalpha30-alt_codon
Genes (6): AGA AGT GCA GCG GLYAT TGM2
